Paper: PMC4142219
Gene lists read by software from the paper's tables and supplementary files (Rummagene). Names were converted to human gene symbols, whatever the organism studied; row order is not kept.

Column: v1.xml-Table_2A-Unnamed_1
Genes (20): GC, PNLIP, CLCA1, CEL, MMP1, FN1, CLEC3B, PNLIPRP2, S100A12, CPA2, MUC6, TIMP1, AMY2A, POSTN, LRG1, PGK1, PKM, AMY2B, ORM2, CA1

Column: v1.xml-Table_2B-Unnamed_1
Genes (24): AKR1B10, PNLIP, CDH17, PKM, HK1, ANXA10, LTA4H, GOT2, CAP1, YWHAZ, ANXA5, NPEPPS, PNLIPRP1, MUC2, GATM, CLCA1, KNG1, CEL, YWHAE, ATIC, VCL, GSTA1, CAT, HSPA8
